Paper: PMC5896562 (part 52 of 67)
Gene lists read by software from the paper's tables and supplementary files (Rummagene). Names were converted to human gene symbols, whatever the organism studied; row order is not kept.

Column: NIHMS882515-supplement-Supp_Table_4.xlsx-GSEA_Genesets_Analyzed-MAOA
Caption: to annotate differentially enriched biological pathways (Fig. 2b, c, Extended Data Fig. 4, and **Supplementary Table 4a–f**)
Genes (442): ABCB9, ABHD17B, ABTB2, ACBD3, ACLY, ADD3, ADNP, AFMID, AGGF1, AGO2, AGPAT1, AGPAT3, AGTRAP, AKAP13, AKT1, ALAD, ANAPC11, APBB1, APEX1, APEX2, APLP2, ARG2, ARHGAP35, ARHGAP45, ARHGEF1, ARHGEF10, ARNT2, ARRB1, ATP6V0A1, ATP6V0E1, BAIAP2L1, BCAT1, BCL2L11, BCL7B, BCLAF1, BHLHE41, BMPR1A, BPTF, BRD2, BRIX1, BTBD3, BUB1, BUB3, C1R, CADM4, CANX, CASP9, CCDC34, CCDC88A, CCNA2, CCND1, CCT7, CD151, CD164, CD68, CD74, CD83, CDK1, CDKN1C, CDKN3, CDS2, CEBPG, CEP135, CEP170B, CHD2, CHD4, CHD9, CHST11, CKAP2, CKS2, COMMD7, COPS2, CPOX, CST3, CSTF2T, CTNNA1, CTPS1, CYFIP2, CYTL1, DBP, DCAF1, DCX, DDX46, DEGS1, DHCR7, DHRS12, DLAT, DLC1, DLG4, DMPK, DNAJC1, DNALI1, DNASE2, DYRK1A, DYRK3, E2F3, EGLN3, EIF2AK3, EIF3E, EIF4G2, ELFN1, ELMO1, ELOB, ELOVL5, ELOVL6, EMP2, EMP3, EPHB4, ERCC2, ERCC8, ESCO2, EXO1, EXOSC10, EXOSC8, FAM107B, FAM199X, FAM3C, FANCI, FCGR2A, FGL2, FHL2, FKBP4, FNBP1, FOCAD, FOSL2, FOXM1, FURIN, FZD3, GABARAPL1, GADD45A, GAL3ST1, GAS2L3, GBP1, GDF9, GGA1, GK, GLDC, GLRX, GON7, GOPC, GSPT1, GSTA4, GSTM1, H3C7, HAND2, HDAC5, HELLS, HERC5, HIP1, HMBS, HMGA1, HMGB1, HOXD1, HS3ST3B1, HS6ST2, HSP90AB1, HSPD1, ICAM2, ICMT, ID3, IFI16, IFITM1, IGFBP4, IKBKG, ISG15, ITGA2, ITGB3BP, ITM2C, ITPKA, ITPR2, JUND, KANK2, KAT6B, KAT8, KCNN2, KDM4A, KLF5, KLHL22, KLHL24, KPNA2, KPNA6, KREMEN1, LETMD1, LRRC8C, LUC7L2, MAFG, MAGEH1, MAP3K20, MAP4K3, MAPK1, MAPK6, MAPKAPK3, MAX, MBD1, MBNL1, MCM4, MCM7, MDC1, MDM4, MED27, MEF2A, MET, MFF, MGLL, MOAP1, MRPS12, MRPS27, MRPS33, MRPS34, MT2A, MTHFR, MTRR, MTX1, MXD4, MYC, MYO16, NACC1, NDEL1, NEK6, NFASC, NGFR, NIN, NME3, NMT1, NOC3L, NPAS2, NPC2, NR2C2, NR3C1, NRIP1, NTMT1, NUP205, NUP35, NUP93, NUP98, NUTF2, OAS1, OCLN, OXSM, PAFAH1B3, PARL, PARP8, PDAP1, PDE7B, PDE8A, PDP1, PDRG1, PDXP, PEX7, PGK1, PHF3, PHLDA1, PIGA, PIGG, PIM1, PIMREG, PIR, PLAAT4, PLK1, PLK4, PMAIP1, PML, PMP22, PNMA2, POC1B, PODXL, POLR1G, POLR2B, POLR3E, POLR3K, POM121, POU4F1, PPARGC1B, PPM1H, PPP1R15A, PRDX2, PRIM1, PRKACA, PRKAG2, PRKCE, PRKCI, PRKCSH, PRKD3, PRMT6, PRRT3, PSAT1, PSMC6, PSMG1, PTMA, PTN, PXN, QTRT2, R3HCC1L, RAB15, RAB3D, RAB40B, RAD51B, RAF1, RAP2B, RBM33, RBP1, RCL1, RGS10, RGS12, RGS19, RGS5, RIPPLY3, RMDN2, RNASE4, RNF138, RNF14, RNF19B, RNF7, RPA1, RPA2, RPL32, RPL4, RPS26, RPS5, RPS6, RPS6KA3, RSF1, RXRA, RXRB, SAP18, SAP30, SCAMP2, SCCPDH, SCG5, SCN1B, SEC11A, SEC14L1, SELL, SEMA3A, SEMA3C, SEMA5B, SERPINH1, SERTAD2, SGPL1, SHMT1, SIPA1L2, SIRT2, SLC19A1, SLC20A1, SLC20A2, SLC25A11, SLC31A2, SLC33A2, SLC39A8, SLC5A3, SMAD2, SMCO4, SMG1, SMPD2, SNX7, SP110, SPA17, SPAG7, SPIN4, SPINT1, SPTLC2, SQSTM1, SREBF1, SRGN, SRPX, STARD13, STC1, STIL, STRBP, SYNJ2BP, TAF5, TAF7, TARBP2, TAX1BP3, TBC1D4, TCF12, TCF25, TCP1, TCTN2, TDG, TEAD1, TESK2, TEX2, TFAP2A, THBS1, TIPARP, TK1, TLK1, TM2D3, TMEM245, TMSB15B, TNFRSF14, TNFRSF19, TNFSF10, TOM1, TOR1AIP1, TP53, TPR, TPST2, TRIB1, TRIB3, TRIP10, TSC22D2, TSPAN31, TSPAN5, TSPAN6, TSPAN9, TTC13, TUBB6, TWF2, TYK2, UBE2A, UCP3, UFD1, UIMC1, USPL1, VAMP4, VDR, VXN, WDR12, WDR19, WDR75, WSB1, WTAP, XYLB, XYLT1, YDJC, YWHAG, ZBTB14, ZBTB18, ZBTB43, ZFP36, ZFX, ZGPAT, ZMIZ1, ZMIZ2, ZNF138, ZNF202, ZNF217, ZNF587, ZNF704, ZWINT

Column: NIHMS882515-supplement-Supp_Table_4.xlsx-GSEA_Genesets_Analyzed-WARS2
Caption: to annotate differentially enriched biological pathways (Fig. 2b, c, Extended Data Fig. 4, and **Supplementary Table 4a–f**)
Genes (442): AAK1, ABCB7, ABL1, ACADM, ACBD3, ACYP2, ADARB1, ADGRB2, ADGRL3, ADRA1A, AGPAT1, AGPAT5, AHR, AHSA1, AK2, AKR1A1, ALPK1, AMIGO2, ANGPTL2, ANKRD27, ANLN, APC, ARAP2, ARFGEF3, ARHGAP11A, ARHGEF2, ATF6, ATL3, ATP1B1, ATP7A, AURKB, B3GALNT1, BACH1, BAG3, BAHCC1, BCAT2, BECN1, BMS1, BPGM, BTBD6, BTG1, BZW2, C17orf67, C1QBP, C8orf33, CACYBP, CALM1, CAPG, CAPN1, CASK, CBY1, CCDC102B, CCDC107, CCDC88A, CCT2, CD2BP2, CD55, CDK7, CDKN1A, CDT1, CENPM, CFDP1, CHD1, CHDH, CHKB, CHUK, CIMAP3, CLDN11, CLK1, CNIH4, COL5A2, COPS3, CPNE3, CPPED1, CRY2, CSE1L, CSNK1A1, CTCF, CTHRC1, CUL3, CXXC1, CXXC5, CYFIP2, DBF4, DCPH1, DCX, DDAH2, DEK, DHODH, DMPK, DMWD, DNPH1, DNTTIP1, DOCK8, DPF1, DPM1, DPP7, DRC4, DTYMK, DVL3, DYM, DYNC1H1, DYRK1A, DYSF, ECE1, EFHD1, EHBP1, EI24, EIF5B, EOLA1, EPRS1, ERCC6, ERMP1, ESD, ETNK2, EWSR1, F12, FAIM, FANCC, FBXW11, FBXW7, FGF11, FKBP15, FLVCR2, FOS, FOSL2, FOXM1, FOXO1, FXYD5, FZD1, GABRA5, GBP1, GDNF, GEN1, GGA2, GLA, GLS, GPC1, GPM6B, GPN2, GPR158, GRWD1, GSK3B, GSTM1, GUK1, H2BC11, HCFC1, HDGF, HIP1, HIVEP2, HMGCL, HMGN3, HOMER2, HOXA11, HS3ST3B1, HSD17B7, HSPA8, HSPD1, HSPH1, HYLS1, IARS2, IDH3A, IFITM2, IFNGR1, IFRD1, IKBKE, IL6ST, INAVA, ING3, INTS12, IQSEC1, IRGQ, ITGA6, ITPKC, KAT5, KATNA1, KATNAL1, KCTD7, KEAP1, KHDRBS3, KHSRP, KIF4A, KITLG, KLF3, KLF7, KLHL24, KPNA1, KTN1, LAMP2, LAMTOR4, LATS1, LDB1, LIF, LIMK2, LPAR1, LRRC41, LRRC8B, LSM6, MACROD1, MAD2L1, MAF, MAL, MALT1, MAN1C1, MAP3K3, MAP3K5, MAPK8IP3, MAPKAPK2, MBD2, ME2, ME3, MED16, MED8, MEGF6, MEIS2, MFAP3, MFHAS1, MFSD2A, MICAL1, MIS18BP1, MKI67, MKNK2, MPHOSPH6, MPP7, MRPL12, MRPL46, MRPS10, MRPS11, MRPS27, MSH6, MTSS2, MTUS1, MVK, MXRA7, MYO1C, NCOA6, NDC1, NDUFA2, NDUFS2, NDUFS7, NEDD1, NELFE, NETO2, NFIA, NFKB1, NFKBIA, NFRKB, NKX6-1, NOLC1, NPAS2, NR2F2, NR4A1, NSL1, NUDT4, NUP160, NUP58, NUP93, OAS3, OGT, ORC6, OSER1, PAK2, PAWR, PAX6, PCGF5, PDCD5, PDGFA, PDK2, PDLIM2, PDSS2, PERP, PEX11A, PGGT1B, PGS1, PHLDA3, PHYH, PIGK, PIGX, PKN3, PLAAT3, PLIN2, PLK2, PLOD2, PLXNB3, PNN, POLE2, PPA2, PPP1R11, PPP3CB, PQBP1, PRDX6, PREX1, PRIM2, PRKCZ, PRKD1, PRKRA, PRMT2, PRMT2IP, PRPF3, PRPS1, PRUNE2, PSMB1, PSMB8, PSMD1, PTMS, PTN, PTPN2, PTRH2, PXMP4, PYCR1, PYCR3, RAB22A, RAB29, RAB38, RAB5C, RAB6B, RAB8A, RAD18, RANBP9, RAP2A, RARRES1, RBMS2, RCN2, RDX, RETREG1, RHOBTB1, RIC8B, RIN2, RNASE1, RNF103, RNF144B, ROBO1, ROM1, ROPN1L, RPL37A, RPL9, RPS27, RPS27L, RPS6, RRAS2, RRM2, RSBN1, RUNX1, SAMM50, SATB2, SCAMP1, SCG5, SCIN, SCN4B, SEMA4F, SEMA6A, SERPINH1, SIM2, SLC11A2, SLC18B1, SLC22A4, SLC25A11, SLC26A2, SLC35B4, SLC35F2, SLC39A6, SLC39A8, SLC50A1, SLC5A3, SLC68A1, SLITRK5, SMARCA1, SMN1, SNAPIN, SNCAIP, SNX5, SOCS2, SON, SPTBN1, SRP19, SRRM1, SRSF10, SSX2IP, STARD4, STARD7, STMN1, STON1, TAF2, TAF5, TARBP1, TEAD4, TECPR2, TELO2, TFDP1, TGFBR2, THBS1, TIMM8A, TIMM9, TLE4, TMEM138, TMEM256, TMEM97, TNFRSF10B, TNFRSF21, TNFSF13, TNIP1, TNPO3, TOM1L1, TP53BP2, TRIB2, TRIM25, TRIM27, TRIM28, TRIM33, TSC22D1, TSFM, TSG101, TSPAN4, TST, TTC38, TUBA4A, TUBB6, TUFT1, TYRO3, UBAP2L, UBE2D4, UBE2E3, UBE2H, UIMC1, UQCRC1, USP14, VCAN, VPS37D, WBP4, XPO6, YWHAE, ZBTB14, ZHX2, ZNF23, ZNF230, ZNF324B, ZNF395, ZNF536, ZNF561, ZNF585A, ZNF621, ZSCAN9

Column: NIHMS882515-supplement-Supp_Table_4.xlsx-GSEA_Genesets_Analyzed-MRPS15
Caption: to annotate differentially enriched biological pathways (Fig. 2b, c, Extended Data Fig. 4, and **Supplementary Table 4a–f**)
Genes (436): AASS, ABHD17C, ABHD4, ABL1, ACLY, ACOT9, ACVR1B, ADAMTS1, AGER, AHR, ALAD, ALDOC, ANKRD28, AP1B1, AP5S1, ARHGAP39, ARHGAP4, ARHGEF11, ARID4A, ARL6IP5, ARMH4, ARPP21, ATF6, ATP1B2, ATP5MC3, ATP6AP1, BAD, BAIAP3, BAP1, BBOX1, BDH2, BECN1, BICD2, BRSK2, BUB1, BUB1B, BUD31, CAB39L, CADM1, CALM1, CALM2, CASP2, CASP9, CAST, CAV2, CBR3, CBX1, CC2D1B, CCNDBP1, CCSAP, CD320, CDC27, CDC42, CDCA3, CDIP1, CDK16, CDKN1B, CEP162, CFAP410, CFAP97, CFL2, CHCHD1, CHD2, CLK4, CLN5, CMTM1, CNKSR3, CNPY3, COL6A2, COL9A3, COPS4, COPS5, COX4I1, CPSF6, CRABP2, CRIP1, CRLF3, CRYM, CSNK2A2, CTSF, CTSL, CUEDC1, CUL2, CUL7, CXCR4, DCLRE1C, DCTD, DDIT4, DDX54, DESI1, DHFR, DHRS2, DHX40, DIAPH3, DLC1, DLG1, DMRT2, DNAJA4, DNAJB2, DNAJB9, DNMT1, DOCK11, DUS4L, DUSP7, DYNC2LI1, DZIP1, ECI1, EHD3, EIF3F, EIF4A3, EIF4E, ELMO1, ENDOD1, ENKD1, EPB41, EPB41L4A, EPB41L4B, EPS15, ERBB2, ERBB3, ERCC1, ERCC5, ERCC8, EXOSC9, FAM167B, FAM221A, FANCD2, FGF13, FGFR1, FGFRL1, FIGNL1, FLT3LG, FLVCR2, FOXO3, FSCN1, FZD1, G3BP1, GFRA3, GINS2, GLB1L2, GLIS3, GNL2, GNS, GPR107, GPX4, GRK5, GSTM2, GSTP1, HADHB, HAGHL, HAPLN1, HAT1, HBD, HBEGF, HCFC2, HDAC1, HDAC3, HDAC5, HERPUD1, HIP1R, HIPK3, HIVEP1, HK2, HNRNPDL, HR, HSPH1, HYOU1, IDE, IDH1, IFIT3, IFRD2, IKBKG, IMP3, INSR, INTS1, INTS6, IRF4, ITGA1, ITGB6, JAM3, JKAMP, JPT1, KAT6A, KCNQ5, KDELR2, KDM5B, KIF2A, KIF5A, KLF5, KRABD4, LAMA2, LCP1, LIFR, LIMS1, LIN7A, LMBRD2, LMO7, LPCAT4, LPL, LRPPRC, LTBP4, MAD2L1, MAGEA12, MAGI3, MALT1, MAN1C1, MAP1A, MAP3K2, MAP3K5, MAP4K3, MAP7D3, MAPK1, MAPRE2, MBD3, MBD4, MBLAC1, MBP, MCM3AP, MDM2, MED15, MEPCE, MERTK, MGP, MKRN1, MMP16, MMUT, MOGS, MPC1, MPC2, MSH2, MSL2, MT2A, MTAP, MYH9, NAB1, NCAPG2, NF1, NF2, NFATC1, NFATC4, NFIC, NHP2, NOVA1, NPEPPS, NPM2, NQO1, NT5C, NTS, NUP153, NUP160, NXF3, OCEL1, ORMDL3, OSR1, OXCT1, PAK2, PARD6B, PARP2, PAWR, PCNA, PCOLCE2, PCTP, PDCD5, PIGZ, PIK3R2, PIMREG, PKD2, PKNOX2, PLEK2, PLK4, PLOD2, PLPPR1, PNO1, POLDIP3, POR, POU3F2, PPIH, PPM1E, PPP1R3C, PPP2R3C, PPP3CC, PPP5C, PRKCE, PRPS2, PSAT1, PSMA7, PSMB7, PSMB8, PSMB9, PSMD2, PSMF1, PSMG1, PTDSS2, PTK2, PTN, PTPRD, PUDP, PVR, RAB22A, RAB32, RAB3GAP2, RALGDS, RAN, RASAL2, RBBP4, RBM5, RBMS1, RC3H2, RCBTB2, RELA, REV1, RFC2, RGS3, RIBC2, RIPK4, RNF121, RNPS1, ROBO1, RPA1, RPS20, RPS23, RPS27A, RPS6, RPS6KA5, RPS7, RRM2, RTN4, RUFY3, S100A10, S100PBP, SAMM50, SATB2, SCARF2, SCP2, SCRG1, SDC2, SDF2, SEC31A, SEC61A2, SEL1L3, SEMA3A, SEMA6D, SERPINE2, SERPINH1, SET, SGPP1, SHC3, SHROOM3, SLC16A3, SLC22A5, SLC25A14, SLC25A22, SLC25A51, SLC2A1, SLC30A4, SLC35F1, SLC38A6, SLC41A3, SLC4A1AP, SLC5A6, SLC9A1, SLIRP, SLIT2, SLPI, SMARCD2, SMUG1, SON, SP100, SPG21, SRPK1, SRPK2, SRSF10, SSX1, STAT1, STEAP1, SULT1A1, SYNE1, SYPL1, TAF1C, TASOR, TCF3, TCF7, TDP2, TEAD3, TET3, TFDP2, TGFBR1, TGS1, TIMP1, TLK2, TM4SF1, TMED2, TMEM79, TMOD2, TNFRSF10B, TNFRSF12A, TNFRSF25, TNK2, TOE1, TP53BP2, TPR, TPST2, TPX2, TRAF3IP2, TRIB1, TRIM21, TRIP6, TRIT1, TSPAN9, TTYH2, TUBE1, UBAP2L, UBE4A, UCHL5, UCP3, UGT8, UROS, VAC14, VAT1, VAV2, VDAC2, VDR, VPS41, VXN, WDR45, WRN, WWTR1, YBX3, YIF1A, ZCCHC24, ZNF117, ZNF239, ZNF512B, ZNF638, ZNF71, ZNF93

Column: NIHMS882515-supplement-Supp_Table_4.xlsx-GSEA_Genesets_Analyzed-TFAM
Caption: to annotate differentially enriched biological pathways (Fig. 2b, c, Extended Data Fig. 4, and **Supplementary Table 4a–f**)
Genes (434): ABHD3, ABL1, ACOT9, ADD1, ADGRA3, ADRA1A, AGO1, AIF1L, AK2, ANG, ANXA1, ANXA5, ANXA7, APIP, ARF1, ARF4, ARHGAP1, ARHGAP5, ARHGEF12, ARHGEF16, ARHGEF7, ARL1, ARMC1, ARPC5L, ARPP19, ARSA, ASB1, ASXL1, ATF4, ATF5, ATIC, ATP6V1F, ATP8B1, AURKA, B4GALT1, BAALC, BCL11A, BCL2L11, BDH1, BECN1, BHLHE40, BIRC5, BMP1, BPTF, BTBD8, C19orf47, CAD, CALCOCO1, CALCOCO2, CALD1, CALM3, CASP8, CAVIN1, CCAR1, CCND1, CCPG1, CD164, CD81, CDC16, CDC20, CDCA8, CDH1, CDK13, CDK17, CDK2, CDK6, CDKN1B, CDKN1C, CENPI, CHCHD4, CHD1, CHD9, CHST10, CKAP5, CLCN5, CLDN11, COL19A1, COLGALT1, COPA, COPB2, CPE, CPEB3, CPPED1, CPSF3, CREG1, CSNK2A1, CTNNAL1, CTSO, CUL1, CXXC5, CYP1B1, CYRIA, DAPK3, DCK, DCP1A, DCUN1D5, DDX10, DDX11, DDX27, DECR1, DERA, DESI1, DGCR2, DIAPH2, DMD, DNM2, DNPH1, DPEP1, DPYSL2, DUSP6, DVL2, DYNC1H1, E2F1, E2F6, EAF2, ECE2, EEF1D, EIF1B, EIF3J, EIF4B, ELFN2, EML3, ERCC6, ERGIC2, ERP29, ESRP1, EXOC6B, FAM110A, FAXDC2, FBN1, FBP1, FBXL13, FBXL7, FBXW7, FDFT1, FEM1C, FEN1, FEZ2, FGF12, FGFR4, FHL1, FKBP5, FLNB, FNBP1L, FOXD1, FUOM, FYN, FZD8, GAD1, GALNT13, GARIN5A, GART, GAS1, GDNF, GET1, GFPT2, GINS1, GJB2, GLCCI1, GLIS3, GLRX3, GOT2, GP5, GPC3, GPCPD1, GPD2, GPI, GTF2H2, GTF2IRD2B, H3-3B, HCFC1, HDAC1, HDAC9, HEATR3, HK2, HNRNPC, HOXA13, HRK, HSD17B11, HSPE1, HSPH1, IARS1, ICMT, IDH1, IFI16, IFT88, IKBKE, INCENP, ING4, INPP5K, INTS10, ITGA2, ITGAV, ITPR3, IVNS1ABP, KALRN, KIDINS220, KIF20B, KIF23, KIF2C, KLF12, KLHDC10, KLHL24, KNL1, KRI1, LAMC1, LAPTM4B, LDHB, LENG8, LGALS1, LGI4, LHFPL2, LIN7A, LPCAT1, LPL, MAOA, MAP1B, MAP2K2, MAPK3, MAPKAPK2, MAT2A, MAT2B, MBD3, MCC, MCM2, MECOM, MEF2D, MEIS2, MEN1, MEST, METTL1, MOAP1, MPP3, MRPL23, MRPS25, MSX1, MTR, MTRES1, MYL12A, MYLK, MYO5A, MYO6, NAP1L1, NAPEPLD, NCAPD3, NCS1, NCSTN, NDC1, NDUFV2, NELL2, NEU1, NFATC3, NFE2L2, NFYB, NGRN, NLGN3, NOL8, NOMO1, NOP53, NOTCH1, NOTCH2, NOTCH4, NPM1, NR2F1, NRIP1, NRP1, NRTN, NUP133, NUP153, NUP43, NUP54, NUP58, NYNRIN, OFD1, ORAI2, ORC2, OSBPL5, OSCP1, OSGIN1, PAK2, PALMD, PARD3, PARD6A, PDCD6, PDGFRL, PELI2, PFKP, PGCKA1, PHB1, PICK1, PIGY, PKM, PKN1, PLA2G4A, PLCB4, PLEKHG1, PLEKHJ1, PLK2, PLK3, PLPP3, PMPCA, PNMA1, PNN, POFUT1, POLR2A, POU4F1, POU6F1, PPIB, PRC1, PRICKLE1, PRKACA, PRMT9, PSMD6, PTGES3, PTK7, PTPRE, PUS7, QKI, QSER1, RAB1A, RAB33B, RABGAP1, RAD1, RAD51, RAMP1, RASA1, RASSF2, RB1, RBM3, RBM41, RDH5, RIF1, ROBO1, RPAP3, RPL8, RPP25, RPS16, RPS28, RPS8, RRAGD, RRAS, SAMD4A, SAP30BP, SAR1B, SASH1, SAV1, SEC22A, SEMA4B, SEMA7A, SENP8, SETDB1, SFRP2, SFXN3, SGSM2, SHMT2, SIX1, SKA2, SLC11A2, SLC18A1, SLC20A2, SLC25A13, SLC25A40, SLC26A11, SLC2A1, SLC2A11, SLC35F1, SMARCA4, SMC2, SMG1, SNIP1, SNRPB2, SNU13, SNX27, SORL1, SOX10, SPON1, SPRTN, SPRY2, SRSF3, SSH3, STC1, STIP1, STOML2, STRA6, SULF2, SYDE2, SYNJ2, TAF1B, TAF5, TBC1D4, TCEA1, TFB2M, TM4SF1, TMEM51, TMEM62, TMEM97, TMF1, TMSB10, TOE1, TOP2B, TPM4, TRAPPC13, TRIM37, TRIP6, TRMU, TRNT1, TSC22D3, TSPAN13, TSPAN7, TUBB6, TUBD1, TWSG1, UBB, UBE4B, ULK1, UMPS, USP1, USP6NL, VCAN, VHL, VPS52, WDR4, WDR48, XPOT, YKT6, ZBTB1, ZBTB38, ZC3HAV1, ZCCHC14, ZDHHC8, ZFYVE28, ZMYND8, ZNF608, ZNF710

Column: NIHMS882515-supplement-Supp_Table_4.xlsx-GSEA_Genesets_Analyzed-MRPL13
Caption: to annotate differentially enriched biological pathways (Fig. 2b, c, Extended Data Fig. 4, and **Supplementary Table 4a–f**)
Genes (431): A2M, ABCA8, ABCB10, ABL1, ACADS, ACIN1, ACO1, ADAM12, ADAMTS8, ADM, AFG3L2, AHCY, AHCYL1, ALG1, AMPD3, ANGPTL4, ANP32E, ANXA1, APEX1, ARG2, ARHGEF10, ARHGEF6, ASB2, ATF2, ATF3, ATF4, ATP1A1, ATP2A3, ATP5MC1, ATP5PB, ATP6V0B, ATP6V1B2, ATXN2, BBS7, BCKDK, BCLAF1, BID, BLTP1, BOK, BRSK1, BST2, BUB1, C3orf52, CA12, CABLES2, CABYR, CASP9, CAT, CBL, CBX1, CCDC88A, CCNE2, CD47, CDC5L, CDK1, CENPF, CENPK, CEP72, CEP76, CERS6, CFL2, CHAF1B, CHD2, CHD4, CHI3L2, CHN2, CHPT1, CHST15, CHST2, CITED2, CKLF, CLCN5, CMTR1, COL18A1, COL2A1, COL6A1, COX8A, COXFA4L2, CPS1, CPSF1, CRLS1, CSPG5, CSTF3, CTCF, CTPS1, CTTN, CXCR4, CYBC1, DAD1, DCBLD2, DDB1, DDB2, DEAF1, DEDD2, DHRS11, DIDO1, DMD, DNAJB6, DPP7, DPYD, DST, DTNB, DUSP2, DYNLL2, DYRK1A, E2F3, ECD, EEF1A1, EFNB2, EIF3K, EIF5B, EMP3, ENO2, ERBB3, ERCC3, ERN1, ETFRF1, ETV5, EXPH5, FAM3A, FAP, FBP1, FBXO43, FERMT2, FOS, FSCN1, FZD1, GAD1, GALNT10, GEMIN2, GLO1, GMNN, GNG12, GOT1, GPI, GPNMB, GRK5, GRN, GSTA4, GSTK1, GSTM3, GTPBP3, H2AX, HACD1, HAUS6, HCFC1, HCFC2, HDAC4, HDAC5, HDAC8, HEBP2, HEXIM1, HLA-C, HMGB3, HOMEZ, HOXA13, HSP90B1, HSPA2, ICAM3, IFI16, IFI30, IL1RAP, ING4, INTS10, ITGA5, ITPRIPL2, IVD, JAGN1, JOSD1, JPT1, JUND, KAZALD1, KCNJ10, KCTD14, KDELR2, KDM1A, KDM3B, KIF3A, KNTC1, LAMB1, LCP1, LGALS1, LHFPL2, LIME1, LMO4, LONP1, LPCAT1, LPIN1, LPP, LPXN, LRRC59, LSAMP, MALT1, MAP3K13, MAPK7, MARS2, MATR3, MCM5, MCM7, MCTP1, MECP2, MED13L, MEGF9, MEIS1, MIEF1, MIF, MLLT10, MPP3, MPZL2, MRPL41, MRPS2, MRTFB, MSH6, MSI2, MSN, MSRB1, MSX1, MTA1, MYCBP2, MYL6, MYLK, MYO1C, NAB1, NAP1L1, NDUFA2, NDUFS5, NDUFV1, NEK2, NEO1, NFKBIL1, NID1, NINJ1, NIP7, NIPSNAP2, NOTCH1, NPR2, NR1H3, NR2F1, NR4A2, NUDT14, NUDT21, NUP42, NUP62, NUPR1, NYNRIN, OGFRL1, OTUB1, PABPN1, PAK1, PALS1, PAM, PAPOLA, PARP1, PAX8, PCNA, PDCD6, PDCD6IP, PDHB, PEG10, PELO, PES1, PFKFB3, PFKFB4, PGBD1, PGD, PHKA2, PHLDA2, PHYH, PIDD1, PIP4K2A, PJA2, PKIB, PLA2G12A, PLEKHH2, PLK1, PLXNB2, PMAIP1, PNRC1, POLD4, POLR3G, POM121, PPARGC1A, PPIF, PPIH, PPIL2, PPP1R18, PPP2R2C, PPP2R3A, PRC1, PRKACB, PRKAG1, PROS1, PSMC3IP, PSMC4, PSMD3, PTCD2, PTPRA, PWWP2B, RAB34, RAB3B, RABGAP1, RAD9A, RAMP1, RBM5, RHOBTB1, RNASEH2C, RNF19A, RNF4, ROBO2, RPA3, RPL15, RPL3, RPL36AL, RPS21, RPS24, RPS29, RPS6, RPS9, RPSA, RREB1, RWDD2B, SAMD1, SARM1, SCAMP3, SCARA3, SCARB1, SCG5, SDCBP, SDR39U1, SEC61A1, SEC61A2, SEC63, SERP1, SERPINE2, SERPINF1, SH3YL1, SHC1, SHC4, SKP2, SLAIN2, SLC25A11, SLC25A13, SLC25A21, SLC25A27, SLC26A2, SLC39A14, SLC44A2, SLC46A3, SLC75A1, SMARCB1, SMC5, SMCHD1, SNTA1, SOX4, SPAG5, SPSB2, SRA1, SRSF10, SSRP1, ST13, STARD7, STIP1, STOM, TACC3, TAF12, TAF1A, TAF4, TAGLN, TALDO1, TBC1D22B, TBL1X, TCFL5, TENM2, TF, TFDP1, TFIP11, TFPI2, THRA, TIFA, TIMM8B, TIMP2, TM2D3, TMCC2, TMEM135, TMEM229B, TMPO, TNFSF10, TNFSF9, TOMM20, TPR, TRIM21, TRIM44, TRIM46, TRIP6, TRNP1, TSC1, TSC22D1, TSPYL2, TUBA4A, TUBE1, TUSC2, UBE2B, UCK2, UGP2, USP20, VBP1, VCP, VDR, VKORC1L1, VLDLR, WASL, WBP2, WDR12, WDR36, WIZ, WSB2, WWTR1, XBP1, XRCC2, YTHDC2, YWHAE, YWHAQ, ZCCHC10, ZFP36L2, ZNF141, ZNF335, ZNF444, ZNF594, ZNF608, ZNF623, ZRSR2

Column: NIHMS882515-supplement-Supp_Table_4.xlsx-GSEA_Genesets_Analyzed-ATP5I
Caption: to annotate differentially enriched biological pathways (Fig. 2b, c, Extended Data Fig. 4, and **Supplementary Table 4a–f**)
Genes (422): ACADM, ACO2, ADAM10, ADAM15, ADAMTS1, ADSS1, AGFG1, AGPAT4, AHI1, AK1, AKAP10, ALAS1, ALDH5A1, ALMS1, ALX1, AMT, ANO10, ANXA1, ANXA4, AP1S3, ARHGAP26, ARHGAP45, ARPC4, ARRB1, ATF4, ATF6, ATG12, ATIC, B3GALT6, BAG3, BAZ2B, BCAP31, BCLAF1, BEX4, BHLHE40, BRCA2, C11orf58, CA13, CACNB2, CADM2, CAPN15, CARF, CARHSP1, CARS1, CBLB, CCDC50, CCDC59, CCDC6, CCDC92, CCN2, CCNH, CD200, CDC20, CDC25B, CDC37L1, CDC42EP4, CDCA7, CDIPT, CDK2AP1, CDK3, CDK5RAP3, CDKN1A, CDKN2AIP, CDT1, CEBPB, CEP57, CEP63, CEP72, CERS6, CFL2, CFLAR, CHADL, CHCHD6, CHD1, CHD3, CHD4, CHMP2A, CKAP5, CKB, CNN3, COBL, COBLL1, COL4A6, COL9A3, COPS9, COX4I1, CPSF1, CPT1A, CRABP1, CREM, CRISPLD1, CSF1, CSK, CSTF2, CYB561, CYBB, CYCS, CYLD, CYREN, DCTN5, DCUN1D2, DDX11, DDX39A, DEK, DIDO1, DIXDC1, DNAJB6, DNTTIP1, DOP1B, DPP9, DUSP5, DYNC1LI1, DYRK1B, EDA2R, EHHADH, EIF2S2, EIF2S3, EIF3H, EIF3I, EIF4H, EMC2, ENDOD1, EP400, EPG5, EPS8, ETFRF1, EXOSC4, EXOSC5, EYA1, FANCD2, FBXO9, FDFT1, FIGN, FOLH1, FREM2, FRZB, FZD4, GAB2, GABRA2, GCHFR, GCNT2, GDNF, GEM, GEMIN8, GINS2, GJC1, GLIS2, GNG11, GSE1, GSK3B, GSPT1, GSTA4, GTF2B, GTF3C6, GULP1, H1-6, H2AC12, HADH, HBP1, HCFC1, HDAC1, HDAC2, HDAC6, HEBP1, HEG1, HESX1, HJURP, HLA-DPB1, HNRNPH2, HNRNPK, HSD17B10, HSP90AB1, HSPBP1, HSPH1, ICAM2, IDH2, IER5, IFI6, IFRD1, IFRD2, IGF1R, IGFBP2, IL12A, ING1, INSR, IPO5, KDELR2, KDM4A, KLF10, KLF3, LAMA3, LAMA4, LAMB2, LARGE1, LIF, LIN7A, LOXL2, LPAR2, LRIG3, LRRC20, LRRFIP1, LTB4R2, LY6E, LYN, MAGED1, MAP2K4, MAP3K2, MAPK10, MAPRE1, MAPRE2, MAT2A, MCFD2, MCM3, MED31, MED4, MEGF6, MEIS1, METRNL, MLF1, MPHOSPH6, MPHOSPH9, MRFAP1L1, MRPL3, MRPS16, MRPS24, MT2A, MTERF4, MTMR12, MTOR, MUS81, MYBBP1A, MYBL2, MYO1C, MYO1E, MYO6, NACA, NBN, NCBP1, NDE1, NDUFB8, NDUFS2, NECTIN1, NEK6, NES, NFATC4, NLGN4X, NME1, NMRK1, NRDE2, NUDT2, NUDT6, NUP133, NUP153, NUP88, ODC1, OPHN1, OSBPL2, OTUD6B, OXA1L, PARD3, PCBP2, PCYT1A, PDAP1, PDIA5, PDLIM7, PDP2, PDPK1, PEX39, PFN1, PHGDH, PIGV, PIK3C2A, PIK3CA, PINK1, PLAAT3, PLAT, PLCE1, PLEC, PLEKHB2, PLPP1, PLPPR1, PLTP, PNISR, POLD1, POLG2, POLR2H, POU4F1, PPARD, PPM1E, PPP1R12A, PRDX4, PROS1, PRR11, PSAT1, PSMA5, PSMD4, PSME3, PTPRF, RAB31, RAB5C, RAD51, RAD51AP1, RAD51D, RALBP1, RAMP2, RB1, RBBP6, RBM4B, RDH11, RHOT1, RHPN2, RNF103, RNF19A, RNF38, ROCK1, RPGRIP1L, RPL19, RPL6, RPS10, RRP1B, RSAD1, RSL1D1, RWDD2B, SAP30, SARAF, SATB1, SCN1B, SDHD, SECISBP2, SGO1, SIL1, SIRT6, SLC16A9, SLC24A1, SLC25A14, SLC2A3, SLC35A3, SLC3A2, SLC43A3, SLC44A2, SLITRK1, SLU7, SMAD3, SNTB1, SNUPN, SOCS3, SOX1, SOX12, SOX13, SP100, SPATA18, SPCS1, SRSF10, SRSF2, SSH3, STC2, STK16, SUGP2, SUMO4, SUSD6, SYDE2, SYT11, TACC3, TACO1, TAF4, TCF4, TCF7L1, TDG, TEN1, TFDP1, TFRC, TGFA, TGIF1, TIMM17A, TM2D1, TMA16, TMCO4, TMEM222, TMEM43, TMEM45A, TNFRSF12A, TOR1B, TPD52, TRAF5, TRAFD1, TREX1, TRIL, TRIM22, TRIP13, TRIP4, TRIP6, TRNT1, TSC22D1, TSEN2, TTC3, TTC38, TUBA1B, TUBA1C, TXNRD2, UBAP2L, UBQLN2, UBR2, UNC119, UPF3B, USP2, USP34, USP36, UST, VDR, WRAP53, WWTR1, XRCC4, XRCC6, YWHAZ, ZC3H13, ZC3HAV1, ZKSCAN5, ZNF274, ZNF391, ZNF397, ZNF407, ZSCAN26

Column: NIHMS882515-supplement-Supp_Table_4.xlsx-GSEA_Genesets_Analyzed-NDUFB5
Caption: to annotate differentially enriched biological pathways (Fig. 2b, c, Extended Data Fig. 4, and **Supplementary Table 4a–f**)
Genes (425): ACAA2, ACAD9, ADAM11, ADAM12, ADCY7, ADCY9, ADK, AFDN, AGER, AGPS, AIMP1, AKAP5, AKR1B1, AKT3, AMFR, ANXA5, AP3M1, APC, APEX1, ARB2A, ARHGAP19, ARHGEF11, ARRDC1, ATG10, ATP13A2, ATP1A1, ATP2A2, ATP5ME, ATP9B, ATRIP, B4GALT5, BAG1, BAX, BBOX1, BCAS2, BCL7C, BCS1L, BICC1, BIN1, BMI1, BNIP2, BNIP3, BOLA3, BRCA2, BRD3, C15orf40, C1orf198, CASK, CASP3, CASP7, CCNT1, CCPG1, CCSER2, CD276, CD36, CD59, CD9, CDC23, CDC25B, CDC27, CDC42BPA, CDC6, CDH2, CDK3, CDK5RAP2, CDKN2AIP, CFLAR, CHD3, CHML, CHN2, CHUK, CIMAP3, CIRBP, CLDN7, CMPK2, CNIH3, COPG2, CPSF7, CRELD2, CRIP2, CRYAB, CSE1L, CSNK1G2, CSPP1, CWC27, CYB5B, CYRIA, DBN1, DCLRE1B, DDIT3, DDOST, DDR2, DGAT2, DNA2, DNMBP, DOCK4, DOCK6, DUSP5, DYRK1A, DYRK1B, EDEM2, EDNRB, EIF4B, EIF4EBP1, EIF4G2, EMD, EMP1, ENKD1, ERAP1, ERCC3, ETV5, EWSR1, EXOSC8, FAM163A, FBXW4, FERMT1, FGFR1, FHOD3, FLNB, FN3K, FOSL1, FOSL2, FXYD3, FZD7, GAB1, GABBR1, GADD45A, GCNT2, GGA1, GGA2, GINS1, GIT2, GLIPR2, GLIS2, GLRX, GLT8D1, GMPS, GPX3, GSTM3, GSTP1, GTF2F1, GTF3C5, GTPBP2, H1-1, H4C5, HAGH, HARS2, HDAC1, HDAC3, HDAC4, HINT3, HIP1, HNRNPM, HNRNPU, HOXA10, HPCAL1, HR, HSP90B1, HTT, HYCC2, HYPK, ICA1, ID2, IFI6, IFIT3, IGFBP4, IL13RA1, IL16, IL23A, INTS2, IPPK, IREB2, ISG15, JAZF1, JMJD6, JUN, KARS1, KCNC4, KCNK2, KIF14, KLC1, KNSTRN, KPNA4, LEF1, LGALS1, LMO7, LPP, LSM10, LUZP1, MAD2L2, MAGOHB, MAP1LC3B, MAP2K4, MAP3K20, MAP9, MAPK7, MBNL3, MCM2, MCM5, MECP2, MEGF9, MELK, MEPCE, MFAP3, MFGE8, MFN1, MID1, MMP14, MNAT1, MOCS1, MPDU1, MPDZ, MRPS33, MRTFB, MRTO4, MT1A, MYO1D, NACC2, NADSYN1, NATD1, NDRG1, NEDD4L, NEK2, NEK3, NEU1, NF1, NFATC1, NFATC3, NFKBIZ, NFU1, NHERF1, NHSL3, NKIRAS1, NLK, NR2F1, NRF1, NSMAF, NSUN5, NSUN7, NT5C2, NT5E, NUDT6, NUP98, ODF2L, OGFRL1, ORC2, P4HA1, PAIP2B, PAK1, PAM, PAOX, PARP2, PCDH9, PDCD7, PDPK1, PDXDC1, PHLDB1, PIGF, PIGV, PIK3C2B, PINK1, PLAAT4, PLAUR, PLCE1, PLLP, PLP2, PLPP1, PLXNC1, PNN, POM121, PPHLN1, PPIH, PPM1B, PPP1R12B, PPWD1, PRAF2, PRKCI, PSAP, PSMD5, PTGR3, PTMA, PTPN2, PTTG1, PYROXD2, RAB11FIP5, RAB23, RAC3, RAD54L, RAF1, RANBP1, RBMS2, RBX1, RDH10, RESF1, RHOT2, RIOX2, RMI2, RNF187, RPL28, RPL39, RPL8, RPP25, RPS11, RPS19BP1, RPS6KA1, RSF1, RYK, SAP30, SCAMP2, SCN9A, SDC3, SDC4, SEC31B, SEMA4A, SERBP1, SERPINH1, SETX, SF1, SFI1, SH3BGRL3, SINHCAF, SLC1A3, SLC25A13, SLC25A17, SLC25A37, SLC30A4, SLC31A1, SLC35D1, SLC37A4, SLC5A9, SLC7A11, SMARCC1, SMC3, SMIM3, SMURF1, SMYD5, SNTA1, SNX1, SOX4, SPARC, SPATA13, SPATC1L, SPG7, SRF, SRGN, STAM, STAT1, STING1, STIP1, STK17B, STOX2, SULF2, SV2A, SYNJ1, SZRD1, TACC2, TBC1D22B, TCF7, TEAD4, TEX11, TFB1M, TGS1, THEMIS2, THRA, TIMM13, TIMM9, TIPIN, TK1, TLR2, TMEM117, TMEM123, TMEM126A, TMEM158, TMEM51, TMEM8B, TNFRSF21, TNFSF10, TOP2B, TOPBP1, TP53INP1, TPD52L1, TPR, TPST1, TPX2, TRIAP1, TRIM32, TRPV4, TSPAN31, TSSC4, TTC17, TTK, TUBGCP2, TUFM, TWF1, TWSG1, TXNIP, TXNL4A, UBE2G1, UBE2H, UCHL1, UPF3A, USP19, VAMP8, VPS13D, VWA5A, WDR45B, WFS1, WWC1, XBP1, XPNPEP3, XPO1, YIPF4, YPEL5, YWHAQ, ZBTB41, ZBTB7A, ZCCHC4, ZCWPW1, ZDHHC2, ZNF202, ZNF408, ZNF574, ZNF655, ZNHIT3, ZWINT

Column: NIHMS882515-supplement-Supp_Table_4.xlsx-GSEA_Genesets_Analyzed-ATP5G1
Caption: to annotate differentially enriched biological pathways (Fig. 2b, c, Extended Data Fig. 4, and **Supplementary Table 4a–f**)
Genes (414): ABCF2, ABCF3, ABL1, ACAD11, ACAT2, ADAM10, ADAM12, ADAMTS3, ADARB2, ADIPOR2, AFF1, AHNAK, AKT1, AKT3, ALKBH1, ANGPT1, ANP32E, APBA2, APC, ARHGEF17, ARHGEF40, ARHGEF7, ARID4A, ARSB, ATP2A2, ATP2B4, ATP5MC3, ATP5MGL, ATP6V0E2, ATXN7L3B, B2M, B3GALT4, BCL2L1, BET1L, BSG, C11orf96, C1orf35, CAMSAP2, CAND2, CAPG, CAPRIN2, CASP4, CASP8, CASTOR1, CCDC90B, CCNT1, CCNT2, CD55, CD70, CD9, CDC16, CDC25C, CDC34, CDC37L1, CDCA7, CDK2AP1, CDK5RAP1, CDKN1B, CDKN2AIP, CDKN2D, CEBPB, CELF1, CERS6, CHD2, CHD4, CHEK1, CHID1, CHRM1, CHST2, CHUK, CLBA1, CLDN7, CLIP4, CMPK1, COL27A1, CORO1C, COX11, CPT1A, CREBZF, CREM, CSF1, CSNK1E, CSNK2A2, CTSH, CUL4A, CXCL16, CYC1, CYLD, CYP4V2, DAP3, DCUN1D1, DHX35, DMPK, DNAJA3, DNAJC9, DOP1B, DPCD, DUSP14, DUT, DXO, E2F4, EBAG9, ECI2, EDARADD, EFNA3, EGR2, EHBP1L1, EIF2S2, EIF4A1, ELK3, ELP4, EMP3, ENO1, ENTREP1, EPB41, ERI2, ETS1, EXOSC8, FAF1, FAM162A, FANCI, FBXW11, FGD1, FGFR1, FGFR4, FIG4, FIGNL1, FJX1, FKBP2, FTL, FZD1, FZD5, FZD8, GABRA3, GADD45A, GALE, GALNT1, GALNT12, GET1, GGA2, GGA3, GGH, GLA, GLIS2, GLRB, GNG10, GNS, GPX3, GRK6, GSDME, GSTM1, GTF2F2, GTSE1, H2AC11, H3-3B, H3C10, HADH, HDAC11, HDAC2, HDAC3, HDAC5, HEATR6, HERPUD2, HMGN1, HMGN5, HSPA5, HSPH1, HUS1, ID4, IFRD1, IGFBP5, IL12A, IL17D, INSIG1, IRX5, ITGA5, ITGAV, ITGB1, ITM2C, ITSN1, JUND, KAZALD1, KCNH2, KCNK1, KCTD5, KIAA0930, KIF13B, KIF15, KLRG2, KPNA2, KSR1, LAGE3, LAMA2, LAMA3, LARGE2, LDLR, LGR4, LIFR, LPCAT1, LRIG1, LRRFIP1, LSM4, LY6E, LYRM7, LYSMD2, MAF, MAN1C1, MAP1S, MAP2, MBLAC2, MBNL1, MCAM, MCC, MCM3, MEAK7, MFSD2A, MIA3, MISO1, MKKS, MMAA, MOB3C, MOCS3, MORC3, MPHOSPH9, MRPL57, MSH3, MSH6, MTCH1, MTURN, MUL1, MYC, MYL6, MYO16, MYO6, NCOA3, NCSTN, NDUFA9, NDUFS4, NFATC1, NFATC3, NFE2L3, NFIA, NFX1, NFYC, NLGN1, NOTCH2, NPL, NRCAM, NUAK1, NUDT4, NUP107, NUP153, ORC2, OXSR1, PAIP2B, PARD6A, PASK, PAWR, PCNA, PDCD6, PDCD7, PDGFC, PDGFRA, PDXK, PELI2, PFKP, PHF1, PIK3C3, PIK3CA, PIKFYVE, PIM1, PIM2, PLAAT1, PLEKHB1, PLEKHM2, PLK4, PMEPA1, POC1A, PPARA, PPCS, PPIB, PRDX3, PRDX4, PRKAR2B, PRKD3, PRPF38B, PRPF40A, PRRX1, PSEN1, PSMB10, PSMB8, PSMD6, PTGES3, PTP4A3, PUM3, QSOX2, RAB11A, RAD51AP1, RAP1B, RARA, RARRES1, RASL11B, RASSF4, RB1, RECK, RELL1, RFX2, RFX5, RGS10, RHOF, RNF144B, RNPS1, ROBO1, RPAIN, RPL23A, RPL37A, RPL5, RPL7A, RPS12, RPS4X, RPS6KA3, RRAS, RRP1B, RRP9, RXRB, SART3, SCAF11, SCUBE2, SELENOW, SEMA5A, SERBP1, SERTAD1, SET, SH3BGR, SH3BGRL2, SHOX2, SKA1, SKP1, SLC16A1, SLC2A8, SLC35A2, SLC35B1, SLC5A3, SLC9A6, SMARCC2, SMC3, SMIM8, SNRK, SNRPB2, SNX24, SOCS5, SOD3, SPARC, SPCS1, SPON2, SPTBN1, SQLE, SQSTM1, SRD5A1, SRI, SRSF2, STBD1, STC2, STK11, STK17B, STXBP2, SYTL2, TAF1, TAF7, TAF9, TAF9B, TAP1, TAP2, TAX1BP1, TBC1D10A, TBC1D2B, TCIRG1, TENT4A, TENT4B, TEPSIN, TERF2, TFDP2, THRAP3, THRB, THYN1, TJP2, TLN1, TMEFF2, TMEM183A, TMF1, TMX4, TNFRSF11A, TP53INP1, TRIAP1, TRIM13, TRIM23, TRIM68, TSPAN5, TUBB2A, UBAC1, UBE2N, UGGT2, VCP, VEGFA, WSB2, XBP1, ZC3HAV1L, ZFP36L1, ZFTA, ZHX2, ZNF395, ZNF589, ZNF691, ZSWIM6
